Paper: PMC7022886
Gene lists read by software from the paper's tables and supplementary files (Rummagene). Names were converted to human gene symbols, whatever the organism studied; row order is not kept.

Column: pharmaceutics-12-00076.nxml--Code
Caption: Inc., Minneapolis, MN, USA. For that, nine formulae were fabricated and are summarized in **Table 1**  The composition of the differently prepared geraniol mixed micelles formulae and their characterization testsStabilizer Concentration (Cremophor EL)F1F2F3F4F5F6F7F8F9
Genes (7): ATP5PF F9 F3 F8 F2 F5 F7
